Paper: PMC13781284
Source: Rummagene, which extracts columns of genes from supplementary tables. Genes are given as human symbols even where the study used another organism, and not in the table's order.

Column: jjag181_supplementary_data.docx-1-Gene_Mouse
Genes (8): CCL2, IL10, IL6, MRC1, NOS2, PAXIP1, RORC, TBX21
